Paper: PMC3488395
Gene lists read by software from the paper's tables and supplementary files (Rummagene). Names were converted to human gene symbols, whatever the organism studied; row order is not kept.

Column: ARTH2012-391567.nxml--Gene
Caption: PBC and RA. Genes implicated in PBC lay within both HLA and non-HLA regions (**Table 1**)  Major susceptibility genes associated with primary biliary cirrhosis (PBC), as reported through genome-wide association studies. Note that several positive associations are shared between PBC and rheumatoid arthritis (RA)HLADR8DQB1DRB1DQA1DQA2Non-HLASTAT4SPIBIRF5IL12AIL12RBMMEL1CXCR5NFKB1CTLA4
Genes (9): CXCR5, SPIB, MMEL1, IL12RB1, STAT4, NFKB1, CTLA4, IRF5, IL12A
